Gene lists read by software from the paper's tables and supplementary files (Rummagene). Names were converted to human gene symbols, whatever the organism studied; row order is not kept.

Genes (15): ASXL1 BCOR BCORL1 BRAF CSF3R DNMT3A EP300 IDH1 JAK2 KRAS NF1 NRAS SF3B1 TET2 U2AF1
Column: oyaf049_suppl_supplementary_tables_1.xlsx-Sheet1-GENES

Paper: PMC12012795
